Source: Rummagene, which extracts columns of genes from supplementary tables. Genes are given as human symbols even where the study used another organism, and not in the table's order.

Genes (20): ACTG1, GRB2, ACTB, MAP2K1, VEGFD, NOS3, MAPK3, BAD, HSP90AA1, ACTG2, KRAS, HRAS, CASP9, MAPKAPK2, MAP2K2, ACTA1, MAP2K6, NRAS, KDR, MAPK1
Column: children-09-00908.nxml--Gene
Caption: assessment of VEGF pathway genes in involuting and proliferating hemangioma may be followed in **Table 1**  Gene amplification differences between the involuting and proliferative hemangiomaACTBFIGFKRASMAPK14PiK3CAACTG1GRB2MAP2K1MAPKAPK2ACTG2HRASMAP2K2MAPK3HSP90AA1NOS3BADHSPP1MAP2K6NRASAKT1ACTA1ACTA2CASP9KDRMAPK1

Paper: PMC9221806
